Paper: PMC4294637
Gene lists read by software from the paper's tables and supplementary files (Rummagene). Names were converted to human gene symbols, whatever the organism studied; row order is not kept.

Column: pone.0116537.s001.doc-0-Gene_region
Caption: previous studies[28–30], the other 39 SNPs from 30 genes were included in this study (**S1 Table**)  Associations between 39 SNPs from 30 loci and type 2 diabetes selected from previous GWAS.(DOC)  Click here for additional data file
Genes (17): FTO HMGA2 KCNJ11 ADAMTS9 HNF1B TP53INP1 JAZF1 BCL11A PTPRD SLC30A8 SRR ARAP1 SPRY2 KCNQ1 MTNR1B IGF2BP2 KLF14
